Paper: PMC4506269
Source: Rummagene, which extracts columns of genes from supplementary tables. Genes are given as human symbols even where the study used another organism, and not in the table's order.

Column: v1.xml-Table_2-GeneSymbol
Genes (60): H3C4, TP53I3, ID2, NLRX1, AEN, SEL1L, LRRFIP2, RAPGEF2, COIL, BLOC1S2, ITPR1, E2F8, GADD45A, TOPORS, ARRDC4, PTGER4, PHLDA3, DAAM1, TNFRSF17, CDKN1A, H2BC14, LCE1E, FBXO22, BTG2, SEMG2, PRKAB2, PLK3, DCP1B, BRMS1L, MEX3B, CENPE, AMER1, ACTA2, TM7SF3, H2BC3, RPS27L, CCP110, MDM2, H1-4, PCDH8, PRKAB1, TRIAP1, RBM12B, CBLB, SERTAD1, SMAD5, PPM1D, E2F7, CEBPD, H2BC15, RRM2B, DUSP14, TRIM22, GXYLT1, EI24, TIGAR, ITPKC, B3GNT2, IKBIP, DDB2
